Paper: PMC3190979
Gene lists read by software from the paper's tables and supplementary files (Rummagene). Names were converted to human gene symbols, whatever the organism studied; row order is not kept.

Column: v1.xml-TABLE_2-Gene_Symbol
Genes (6): CCDC8, STRN4, RCN3, SAE1, APOE, BCL2L12
